Paper: PMC13771866
Source: Rummagene, which extracts columns of genes from supplementary tables. Genes are given as human symbols even where the study used another organism, and not in the table's order.

Column: v1.xml-Table_1-Abbreviation
Genes (6): DLAT CDKN2A FDX1 SLC31A1 MTF1 LIAS
